Source: Rummagene, which extracts columns of genes from supplementary tables. Genes are given as human symbols even where the study used another organism, and not in the table's order.

Genes (23): CBX7, CDKN2A, DKK2, EN1, FGF10, FOXE1, GAD1, GAS1, GATA2, GDF6, IGFBP2, IGFBP5, ISL2, MEIS1, NKX6-1, NRN1, RPS17, RUNX3, SFRP2, TBX2, TBX4, TGFB2, VCAN
Column: gb-2014-15-2-r23-S6.docx-2-Gene
Caption: locus. (A) Relative expression levels of the core PRC1 components in the BF and Hs**6**  Additional file 6: Table S2List of antibodies used for ChIP. Table S3. List of oligonucleotide primers for PCR analysis of immunoprecipitated chromatin. Table S4. List of oligonucleotide primers used to assess RNA levels by reverse transcription and quantitative PCR  Click here for file

Genes (1268): A1CF, AACS, AATF, ABCC4, ABCC9, ABHD12B, ABHD6, ABLIM1, ABT1, ACADL, ACOXL, ACP7, ACTA1, ADAM23, ADAMTS19, ADAMTS8, ADAMTS9, ADAMTSL3, ADCY8, ADCYAP1, ADD2, ADGRB3, ADGRL1, ADGRL2, ADGRV1, ADIPOQ, ADRA1A, ADRA2C, ADRB1, AK8, ALDH1A2, ALDH1L1, ALG6, ALOX12B, ALOX15B, ALX1, ALX3, ALX4, ANK3, ANKRD18A, ANKRD18B, ANKRD24, ANKRD30BL, ANKRD34B, ANKRD45, ANKRD6, ANKS1B, ANKUB1, ANP32A, ANXA2, AP3B1, APCDD1, ARAP3, ARB2A, ARFGEF3, ARGLU1, ARHGAP15, ARHGAP18, ARHGAP26, ARHGAP27, ARHGAP28, ARHGAP5, ARHGAP6, ARHGEF7, ARMC3, ARMH4, ARX, ASAH2B, ASB4, ASPNAT, ASTN1, ASXL3, ATF3, ATG10, ATG5, ATOH1, ATP11B, ATP1B2, ATRNL1, AUTS2, AVPR1A, AVPR1B, B3GNT5, BACE2, BACH2, BAMBI, BANP, BARHL1, BARHL2, BARX1, BARX2, BCL11A, BCL11B, BCL2, BDP1, BEND3, BHLHA9, BHLHE22, BHLHE23, BICD1, BIK, BMAL1, BMI1, BMP2, BMP3, BMP4, BMP7, BMPR1B, BNC1, BNC2, BNIP5, BSPH1, BSPRY, BSX, BTN3A2, BTNL2, BUB3, BUD13, C10orf88, C11orf58, C14orf39, C19orf12, C1QTNF7, C1orf53, C3orf70, C6orf141, C8orf34, CA4, CACNA2D3, CACNB2, CACNB4, CACNG4, CADM1, CADPS2, CALCA, CALCOCO1, CALHM6, CAMK2B, CAMKMT, CASZ1, CBX2, CBX4, CBX7, CBX8, CBY2, CCDC110, CCDC158, CCDC181, CCDC42, CCDC66, CCK, CCL28, CCM2L, CCNA1, CCND2, CCNJL, CCNO, CCNYL1, CD200, CD200R1, CD38, CD69, CD70, CD8A, CDC16, CDC20B, CDCA7, CDH3, CDH6, CDH8, CDIP1, CDKN2A, CDO1, CDON, CDS1, CDX2, CEACAM1, CELF2, CEP135, CEP162, CEP78, CFAP221, CFAP418, CFAP61, CFAP65, CFAP77, CFAP91, CGN, CGNL1, CHD7, CHMP6, CHN1, CHRD, CHRM2, CHRNA5, CHRNB1, CHURC1, CIMIP1, CITED1, CLDN10, CLDN23, CLEC2A, CLIC6, CLN5, CLRN1, CLRN2, CLSTN2, CLVS2, CLYBL, CNPY1, CNR1, COCH, COL19A1, COL25A1, COL2A1, COL4A1, COL4A2, COL6A5, COMTD1, CPAP, CPEB2, CPLX4, CPM, CR1, CR1L, CR2, CRACDL, CREB5, CRYBA2, CSGALNACT1, CSMD3, CTAGE1, CTIF, CTTNBP2, CUX1, CXADR, CXCL16, CXXC4, CXorf66, CYP19A1, CYP1B1, CYP24A1, CYP26A1, CYP26B1, CYP26C1, CYP2S1, CYS1, CYYR1, DAAM1, DAB1, DAB2, DACH1, DAD1, DAOA, DBX1, DCDC2, DDX25, DDX4, DEFB136, DEUP1, DGKI, DHX58, DIP2C, DIRAS2, DISP1, DKK2, DLG1, DLGAP1, DLL1, DLX1, DLX2, DLX3, DLX4, DLX5, DLX6, DMBX1, DMRT1, DMRTA1, DMRTA2, DNAJC22, DNM3, DOCK3, DPPA5, DPYSL5, DRD1, DRGX, DTNA, DTNBP1, DUSP4, DYNC1I1, DYNC1I2, DYNC2I1, DZIP1, E2F6, EBF2, EBF3, ECI2, EDIL3, EFEMP1, EFHD1, EFNA1, EFNA3, EFNA5, EGFLAM, EGLN3, EHBP1, EIF4E1B, EIF4E3, ELMOD1, ELOVL7, EML5, EMX1, EMX2, EN1, EN2, ENPP5, ENPP7, ENTREP2, EOMES, EPB41L4A, EPC2, EPHA3, EPHA5, EPHB3, ERBB4, ERC2, EREG, ERG, ERICH1, ERO1B, ESR1, ESR2, ESRP1, ESRRG, ESX1, ETNPPL, EVX1, EVX2, EXOC2, EXOC3L2, EXOC3L4, EXOC6, EXPH5, EYA1, EYA2, EYA4, F10, F12, F2R, F2RL2, F7, FAM13C, FAM47E, FAM81A, FANCC, FBXO3, FBXO34, FBXO8, FEV, FEZF1, FEZF2, FGF10, FGF12, FGF8, FGF9, FHDC1, FIGLA, FIGN, FLT1, FLT3, FLT4, FMN1, FNBP1L, FOXA1, FOXB1, FOXB2, FOXC1, FOXC2, FOXD1, FOXD2, FOXD3, FOXD4, FOXD4L1, FOXE1, FOXF1, FOXF2, FOXG1, FOXI3, FOXL2, FOXN4, FOXP1, FOXP2, FOXQ1, FRAT2, FREM3, FRMD4A, FRMD4B, FRMPD1, FTCDNL1, FZD3, FZD8, G6PC1, G6PC2, GABRB2, GAD1, GADL1, GALNT18, GAREM1, GARNL3, GAS1, GAS2, GASK1B, GATA2, GATA3, GATA4, GATA5, GATA6, GATM, GBX1, GBX2, GDF6, GFI1, GFRA2, GFRA3, GIPC2, GJA3, GJB2, GLB1L3, GLDC, GLS2, GNAL, GNAO1, GNAQ, GNG4, GNS, GOLGA8B, GPC5, GPM6B, GPR12, GPR160, GPR180, GPR55, GPRC5B, GRB14, GREB1, GRHL2, GRIA2, GRIA4, GRIN2B, GRK7, GRM8, GRP, GSC, GSX1, GSX2, GTF3A, H1-7, HAND1, HAND2, HBB, HCK, HDAC9, HECW1, HEMGN, HEPACAM2, HERC5, HEY1, HEY2, HFM1, HHEX, HHIP, HLA-B, HLA-DMB, HLA-DOA, HLA-DOB, HLA-E, HLA-G, HLF, HLX, HMX2, HMX3, HNF1B, HNRNPA3, HOOK1, HOPX, HORMAD2, HOXA1, HOXA13, HOXA2, HOXA3, HOXA4, HOXA5, HOXA6, HOXA7, HOXB13, HOXB3, HOXB4, HOXB5, HOXB6, HOXB7, HOXB8, HOXB9, HOXC10, HOXC11, HOXC12, HOXC13, HOXC4, HOXC8, HOXD10, HOXD11, HOXD12, HOXD13, HOXD3, HOXD8, HPGD, HPSE2, HRK, HS6ST3, HSD17B12, HTATIP2, HTR1D, HTR1F, HTR2C, ID4, IER3IP1, IFNA2, IFNA8, IGF1R, IGF2, IGF2BP1, IGF2BP3, IGFBP2, IGFBP5, IGFL4, IGFN1, IGSF10, IGSF11, IGSF3, IGSF9, IHH, IKZF3, IL17D, IL20RA, IL20RB, IL26, IL2RA, INPP4B, INS-IGF2, INSIG1, INSIG2, INSM1, INSM2, INTU, IQGAP2, IQSEC2, IQUB, IRF4, IRF5, IRF8, IRX6, ISL1, ISL2, ISLR2, ISM1, ITIH5, ITM2C, IYD, JDP2, JHY, JPH1, KANSL1, KAT5, KATNAL2, KBTBD11, KCNA1, KCNB2, KCNG1, KCNH5, KCNJ12, KCNJ6, KCNJ8, KCNJ9, KCNMB4, KCNN2, KCTD1, KIAA0319, KIF1A, KIF5C, KIZ, KLF14, KLF2, KLHL23, KLHL29, KLHL32, KLRF1, KRT20, KRT222, KRT27, LAMA1, LAMP5, LARP7, LBX1, LCP2, LEF1, LEMD1, LEPR, LEUTX, LGI1, LGI3, LGR5, LGR6, LHFPL3, LHX1, LHX2, LHX4, LHX5, LHX6, LHX8, LHX9, LIN28B, LMO2, LMO3, LMX1A, LMX1B, LONRF2, LONRF3, LPCAT1, LPIN1, LPL, LRAT, LRFN5, LRIG1, LRP1B, LRP2, LRRC7, LRRC8B, LYPLA1, LYZ, LYZL1, LYZL2, M1AP, MAF, MAFA, MAK, MAN1A2, MAP3K1, MAP3K7, MAP7, MAP9, MAPRE2, MAST4, MAX, MBIP, MBNL3, MBP, MCF2L, MCF2L2, MCIDAS, MCOLN2, MCOLN3, MCTP1, MCUR1, MDGA1, MECOM, MED12L, MED14, MEGF10, MEGF11, MEGF6, MEIOB, MEIS1, MEIS2, MEOX2, MERTK, METTL24, MGAT4A, MICALL2, MIER3, MINAR1, MINDY2, MISO1, MKX, MMAB, MMP2, MMP25, MNX1, MOB2, MOGAT1, MPP7, MPPED2, MRPL9, MRPS23, MRPS30, MSC, MSRB2, MSX1, MSX2, MT1A, MT1G, MTLN, MTNR1A, MTUS1, MTUS2, MUC4, MUCL3, MYH11, MYLIP, NAALAD2, NACA2, NAT1, NAT16, NBPF3, NCAM1, NCOA7, NCS1, NDNF, NDST3, NDUFA12, NECAB1, NECTIN1, NEFL, NEFM, NEIL1, NEK6, NELL2, NEO1, NEURL1B, NEUROD1, NEUROD2, NEUROG1, NEUROG2, NFAM1, NFIA, NFIB, NGFR, NHLH2, NKAP, NKX1-2, NKX2-1, NKX2-2, NKX2-3, NKX2-4, NKX2-5, NKX2-6, NKX3-2, NKX6-1, NMNAT2, NODAL, NOL4, NOTO, NOVA1, NPAS3, NPBWR1, NPL, NPNT, NPY2R, NR2E1, NR2F1, NR2F2, NR3C2, NR4A2, NR5A1, NR5A2, NR6A1, NRARP, NRG1, NRGN, NRN1, NTF3, NTN1, NTN4, NTNG2, NUGGC, NXPH2, OBI1, OCLN, OLIG1, OLIG2, OLIG3, ONECUT1, ONECUT2, ONECUT3, OPLAH, OR52K1, OSBPL7, OSR2, OSTM1, OTP, OTULINL, OTX1, OTX2, P2RX2, PAIP2B, PALM2AKAP2, PAQR3, PAQR9, PARP11, PARP4, PAX2, PAX3, PAX5, PAX6, PAX7, PAX8, PAX9, PBX3, PCDH10, PCDH17, PCDH19, PCOLCE2, PCSK1, PDE10A, PDE3A, PDE3B, PDE4D, PDE8B, PDGFRL, PDIK1L, PDLIM3, PDX1, PFKFB3, PFN3, PGR, PHACTR1, PHF21B, PHF3, PHOX2B, PIEZO2, PIK3CD, PIK3R3, PIP4K2A, PIP5K1B, PITX1, PITX2, PKIB, PKNOX2, PLA2G4A, PLA2G4F, PLA2G7, PLAAT5, PLAG1, PLAGL1, PLCL1, PLEKHG1, PLEKHG3, PLEKHG4B, PLEKHH2, PLEKHS1, PLET1, PLXDC2, PLXNA2, PNOC, PODXL, POLA1, POLR1F, POM121L2, POMC, POTEA, POU2AF3, POU2F1, POU3F1, POU3F2, POU3F3, POU4F1, POU4F2, POU4F3, POU6F2, PPM1E, PPM1H, PPP1R14C, PPP1R36, PPP1R3B, PPP2R5C, PPP4R2, PPP4R4, PRAC1, PRDM12, PRDM13, PRDM14, PRDM6, PREX2, PRICKLE1, PRKAR1A, PRKCE, PRKG2, PROK2, PROM1, PROSER2, PROX1, PRR15, PRRC1, PRRT4, PSG3, PSMB9, PSMD14, PTCHD3, PTGER4, PTGS2, PTH2, PTH2R, PTHLH, PTPN3, PTPRZ1, PWWP3B, PYY, QPRT, RAB12, RAB18, RAB21, RAB3IP, RAB4A, RAD21L1, RAD51AP2, RAET1L, RALGPS1, RALYL, RANBP3L, RAPGEF1, RASGEF1B, RASGRF2, RASSF10, RAX, RBBP7, RBM20, RCAN2, RELN, REPIN1, RERG, REST, RFLNA, RFX3, RFX4, RFX6, RGMA, RGS20, RHCG, RHOU, RIMS2, RIPK4, RIPPLY2, RNF220, ROBO2, ROBO3, ROPN1B, RORB, RPP21, RPRML, RPS12, RRAGD, RRP15, RSPO1, RSPO2, RSPO3, RTN1, RTN4RL2, RUFY4, RUNDC3B, RUNX3, RWDD3, RXRG, S100A11, SALL2, SALL3, SALL4, SATB1, SATB2, SBSPON, SC5D, SCIN, SCML2, SCML4, SEMA3E, SEMA6A, SERTAD4, SESN3, SFMBT2, SFRP2, SFXN3, SGMS1, SH3BGRL2, SH3GL2, SHANK2, SHC3, SHCBP1L, SHE, SHH, SHISA3, SHISA9, SHOX2, SHROOM2, SIAH3, SIDT1, SIK1, SIM1, SIM2, SINHCAF, SIX1, SIX2, SIX3, SIX6, SKAP1, SKAP2, SKIDA1, SKOR1, SLAIN1, SLC10A4, SLC12A7, SLC13A2, SLC16A10, SLC16A12, SLC17A6, SLC1A3, SLC22A11, SLC22A3, SLC22A31, SLC25A36, SLC26A5, SLC27A2, SLC28A3, SLC29A2, SLC30A3, SLC30A8, SLC32A1, SLC35D3, SLC38A1, SLC39A8, SLC47A1, SLC5A12, SLC5A8, SLC6A15, SLC6A17, SLC6A20, SLC6A4, SLC7A2, SLC7A8, SLC8A2, SLC9A2, SLFN12L, SLFN13, SMYD2, SNAP91, SNCA, SND1, SNTG1, SNTG2, SNX10, SNX11, SNX19, SOBP, SORBS2, SORL1, SOSTDC1, SOWAHA, SOX14, SOX17, SOX2, SOX21, SOX3, SOX5, SOX6, SOX7, SOX9, SP3, SP4, SP5, SP6, SP8, SP9, SPACA1, SPAG6, SPATA18, SPATA31C2, SPATA6, SPDYE4, SPECC1, SPINK8, SPO11, SPON1, SPRING1, SPRY1, SPTBN2, SPTSSB, SPX, SRD5A2, SRY, SSTR2, ST3GAL6, ST6GALNAC3, ST8SIA1, STAU2, STIM2, STK33, STON2, STUM, STXBP5L, SULF2, SUSD4, SUSD5, SYBU, SYCP2L, SYF2, SYNGR3, SYPL2, TACC1, TACC2, TAFA2, TAGAP, TAL1, TANK, TAS2R7, TBC1D1, TBC1D28, TBC1D30, TBCA, TBR1, TBX1, TBX15, TBX18, TBX2, TBX20, TBX4, TBX5, TC2N, TCF21, TCF24, TCHH, TCIM, TDRD1, TECTA, TEKT1, TENM2, TFAP2A, TFAP2B, TFAP2E, TGFB2, THBS2, THBS4, THNSL2, THSD7A, TIGD2, TIPE3, TJP1, TJP3, TLE1, TLE4, TLL1, TLR2, TLX1, TLX2, TLX3, TMEFF2, TMEM106B, TMEM108, TMEM145, TMEM161B, TMEM163, TMEM174, TMEM176A, TMEM176B, TMEM178A, TMEM183A, TMEM196, TMEM200A, TMEM229A, TMEM255A, TMEM266, TMEM33, TMEM38B, TMEM45B, TMEM74, TMOD1, TMSB4X, TNFRSF10C, TNFRSF11A, TNFSF11, TNFSF14, TOX, TRABD2A, TRAM1, TRIL, TRIM15, TRIM31, TRIM36, TRIM40, TRIM63, TRIM67, TRIM71, TRIM72, TRIP13, TRPA1, TRPC6, TRPM4, TSGA10, TSHZ2, TSLIG3B, TSPAN33, TTC39B, TTC9, TTLL6, TTLL7, TUBB2B, UBASH3B, UCHL1, UCP1, ULBP1, ULBP2, UNC13A, UNC5B, UNCX, URAD, USP25, USP44, VAT1L, VAV3, VAX1, VAX2, VCAN, VGLL2, VRTN, VSNL1, VSX1, VSX2, VWA2, VWA3B, VWDE, WDR41, WDR93, WIF1, WIPF1, WIPI1, WLS, WNT1, WNT16, WNT2, WNT4, WRAP73, WT1, YPEL4, ZBTB16, ZBTB18, ZBTB46, ZBTB8B, ZDBF2, ZFHX3, ZFHX4, ZFP64, ZFPM2, ZIC1, ZIC2, ZIC4, ZIC5, ZNF16, ZNF184, ZNF311, ZNF385B, ZNF385D, ZNF396, ZNF488, ZNF608, ZNF624, ZNF644, ZNF704, ZNF726, ZNF804B, ZNF92, ZNFX1, ZPBP2, ZSWIM5
Column: gb-2014-15-2-r23-S3.xlsx-Sheet1-Symbol
Caption: candidate loci at which ChIP-seq detected at least one CBX, one RING protein and H**3**  Additional file 3: Table S1List of candidate PRC1 target loci in the BF and Hs68 strains of HF. Alphabetic list of loci associated with PRC1 ChIP-seq peaks in HFs, showing the number of PRC1 proteins identified at the locus for the BF and Hs68 strains. TRUE and FALSE indicate whether the locus is transcriptionally active in BF and Hs68, as judged by RNA-sequencing  Click here for file

Paper: PMC4053772
